Paper: PMC11673547
Gene lists read by software from the paper's tables and supplementary files (Rummagene). Names were converted to human gene symbols, whatever the organism studied; row order is not kept.

Column: bioengineering-11-01200.nxml-Table_2-Case
Genes (6): BAG6, C6orf47, CLIC1, GPANK1, MSH5, PRB3
